Gene lists read by software from the paper's tables and supplementary files (Rummagene). Names were converted to human gene symbols, whatever the organism studied; row order is not kept.

Genes (145): ABCA8, ADAM20, ADAMTS15, ADAR, AHSG, AKAP17A, AKR7A3, ALX4, ANKRD13A, APOA1, APOH, ATAT1, BAAT, BANK1, BTBD19, BTG2, C2, C8G, C9, CD19, CEL, CEP295NL, CHRM4, COXFA4L3, CPA5, CPB2, CRYBG2, CSF2RB, CSK, CXCL14, CYP2A6, CYP3A4, CYP3A7, CYP4A11, DACT1, DCSTAMP, DDIT4L, DDX43, DDX60L, DIAPH1, DPEP2, DRC3, DTX3L, EHD1, ENTPD8, EPPIN-WFDC6, F11, FGF17, FGF23, FGFR1, GPR135, GUCY2D, HAMP, HAO1, HERC4, HJV, HOXB9, HOXD3, HP, HS3ST3A1, IDUA, IFNL3, IGBP1, IGFL4, IKZF3, IRF1, ITIH1, ITIH3, ITPKA, KCNIP4, KCNS2, KRT17, KRT71, KRT83, KRTAP10-8, L3MBTL1, LGI2, LMX1B, LOC102724250, LRCOL1, LRRC56, MATN1, MT1G, MT1H, NBR1, NHSL3, NPBWR1, OOEP, OR8K1, ORC3, PACSIN2, PAH, PCDH11Y, PCDHAC1, PDCD4, PLCG2, POLR1A, PRG3, PRR15, PRSS22, PRSS37, PTPRU, RAB7B, RDH8, RETREG1, RGS18, RIPOR2, SAA4, SALL1, SEPTIN1, SERPIND1, SH2D1B, SLC10A1, SLC23A1, SLC38A3, SLC39A14, SMARCC2, SOCS7, SPOP, STRC, STX17, SULT2A1, TAP2, TGM3, TMEM132C, TMEM150B, TMEM221, TNFRSF21, TNK2, TNP2, TPSD1, TRIM22, TRIM69, TTR, TXNIP, UCP1, UGT1A7, UGT2A3, UNC93A, USP21, YJU2, ZFTA, ZMYM6, ZNG1C, ZSWIM4
Column: genes-14-02101.nxml--Symbol
Caption: found 146 protein-coding genes when using a more stringent p-value cut-off (p-value < 0.005) (**Table 3**)  146 protein-coding genes that showed a correlation with a higher risk of PGD (p < 0.005)SULT2A1ZFTAITIH3ATAT1LOC124900286SLC38A3AHSGHAO1NPBWR1OOEPLOC102724250APOHKRT17CYP4A11MT1HFGFR1TPSD1SLC39A14TAP2CEP295NLCPB2CYP3A7PRR15UCP1HOXD3ITIH1RIPOR2NBR1PTPRUPAHSERPIND1IGFL4TMEM150BTRIM69CSKYJU2LRCOL1PRG3C2SEPTIN1PRSS37UGT2A3BTG2HAMPCYP2A6GPR135FGF23PRSS22TXNIPTNK2ZNG1CDDX43LGI2TNFRSF21ADARMATN1IKZF3CSF2RBUGT1A7STRCMT1GCPA5DCSTAMPHJVPLCG2GUCY2DDACT1SLC10A1FGF17SAA4SLC23A1HERC4OR8K1CHRM4RAB7BKCNS2CYP3A4BANK1CELCRYBG2IRF1HPTMEM221EPPIN-WFDC6BAATHS3ST3A1IDUAAPOA1KIAA1522DTX3LORC3STX17ANKRD13AZSWIM4ITPKAAKR7A3SALL1PCDHAC1C9RGS18DIAPH1IGBP1TRIM22L3MBTL1ALX4CXCL14IFNL3SH2D1BLRRC56EHD1SMARCC2RDH8ABCA8UNC93AUSP21PCDH11YHOXB9ZMYM6POLR1ARETREG1AKAP17APDCD4DRC3SPOPPACSIN2KCNIP4TMEM132CC15orf48BTBD19ADAM20C8GKRTAP10-8ADAMTS15KRT71TTRDDX60LCD19DPEP2SOCS7KRT83TGM3ENTPD8TNP2DDIT4LF11LMX1B

Paper: PMC10671425
